Paper: PMC8131358
Gene lists read by software from the paper's tables and supplementary files (Rummagene). Names were converted to human gene symbols, whatever the organism studied; row order is not kept.

Column: 41467_2021_23175_MOESM10_ESM.xlsx-Suppl_Data_7_Intralamin_SNPs-Nearest_gene
Caption: Supplementary Data 7
Genes (31): NQO1 IK HARS2 PPARGC1A ID3 PPID CD14 PAPPA GPR65 BICD1 ZMAT2 CAMTA1 SGTB TRIM23 STX6 GALC HARS1 SPMIP2 NDUFA2 SRA1 MR1 FGD4 FNIP2 CENPK TRAPPC13 WDR55 PPWD1 APBB3 NFAT5 ADAMTS6 SLC4A9

Column: 41467_2021_23175_MOESM4_ESM.xlsx-Suppl_Data_1_GWAS-Nearest_Gene
Caption: Single-nucleotide polymorphism (SNP)-based heritability estimated using linkage disequilibrium (LD) score regression2**1**  Supplementary Data 1
Genes (27): C16orf95 ILRUN RPEL1 SLC39A8 ADGRV1 DCDC1 AGAP1 SGTB NFAT5 CAMTA1 SLC35D1 SPMIP2 EPHA3 GMNC PPARGC1A PAPPA GALC ERC2 NUCKS1 SEMA3F STX6 FOXO3 NAV2 FAT3 BICD1 BCL11B NUAK1

Column: 41467_2021_23175_MOESM15_ESM.xlsx-Suppl_Data_12_GWGAS-Gene
Caption: Supplementary Fig. 6. We conducted genome-wide gene-based association analyses (GWGAS) using MAGMA30 and detected **12**  Supplementary Data 12
Genes (118): SGTB ANKHD1 AMZ1 SLIT2 TNS1 POLR3G USP4 ZMAT2 PER3 NPRL2 WNT3 HDAC9 PLS1 TRPS1 HARS1 GCAT SP1 GRIK5 RFX4 SLC39A14 ME1 MBLAC2 HIVEP3 TUSC2 CD14 LRP11 IP6K2 MITF APBB3 KANSL1 PCGF6 WDR55 NDUFB9 CRHR1 BSN BRWD1 INA PCDHA4 TRIOBP CIMIP7 TMED6 SPMIP2 ZNF655 PCDHA3 AGAP1 NUP43 EGFR FILIP1 IHO1 CELSR3 PCDHA5 EPHA3 DNAJC24 RBM42 TMCO6 ADGRV1 ILRUN BCL11B TERF2 FXR1 UTP4 MLLT10 ANKRD28 STX6 CD46 EML1 FAT3 CAMTA1 RRAS2 GMNC SPPL2C NICN1 LATS1 C3orf62 AKT3 RHOA PCMT1 PCDHA2 ACSL6 BMPR2 BICD1 CDC42SE2 ATP1A3 QRICH1 FNIP1 ARIH2 DOCK9 COL23A1 LPAR1 KLHDC8B C16orf95 FAM120A ROBO1 POU2F2 IK RAPGEF6 BMAL1 KATNA1 NAV2 MR1 NDUFA2 FNIP2 DCDC1 PRKAR2A ANKHD1-EIF4EBP3 SRA1 GATAD2B MAPT HARS2 QARS1 PCDHA1 NCKIPSD PAPPA PCDHAC1 MACF1 MAP3K1 SNRPC VAMP3

Column: 41467_2021_23175_MOESM15_ESM.xlsx-Suppl_Data_12_GWGAS-SYMBOL
Caption: Supplementary Fig. 6. We conducted genome-wide gene-based association analyses (GWGAS) using MAGMA30 and detected **12**  Supplementary Data 12
Genes (118): GCAT PCDHA1 TRPS1 TMCO6 WNT3 PCDHA5 SPMIP2 IHO1 BMPR2 RRAS2 UTP4 RBM42 FILIP1 NUP43 PER3 KLHDC8B DNAJC24 DOCK9 HARS1 NOL12 BRWD1 SGTB FNIP2 SLIT2 ROBO1 HIVEP3 USP4 ACSL6 RHOA VAMP3 MLLT10 SRA1 LRP11 C3orf62 NDUFB9 GMNC PCMT1 ARIH2 QRICH1 POU2F2 SLC39A14 ZNF655 RFX4 ILRUN PCDHA2 ATP1A3 MR1 MACF1 CELSR3 COL23A1 PAPPA MITF ANKHD1 C16orf95 NPRL2 NAV2 IK AKT3 NCKIPSD TRIOBP SNRPC EML1 FAM120A CDC42SE2 BSN BICD1 BMAL1 HDAC9 TMED6 SPPL2C POLR3G PRKAR2A WDR55 HARS2 CIMIP7 ANKRD28 ZMAT2 SP1 AMZ1 DCDC1 IP6K2 PCDHAC1 TNS1 STX6 TERF2 EPHA3 CD14 KATNA1 FNIP1 GATAD2B LPAR1 AGAP1 CD46 NDUFA2 NICN1 MBLAC2 ME1 RAPGEF6 PCDHA3 PCGF6 FAT3 ANKHD1-EIF4EBP3 INA ADGRV1 FXR1 MAP3K1 PLS1 GRIK5 APBB3 PCDHA4 LATS1 BCL11B MAPT CAMTA1 KANSL1 TUSC2 EGFR CRHR1

Column: 41467_2021_23175_MOESM17_ESM.xlsx-Suppl_Data_14_Prot_interact-node1
Caption: than expected by chance (protein–protein interaction enrichment: P < 1e − 16; Supplementary Data **14**)  Supplementary Data 14
Genes (243): IP6K2 RPL29 NLN GMPPB NME6 MAPT SEC61G PRKAR2A SNRPC ARHGAP20 RPIA SLC35A4 NOL12 HIVEP3 CCDC51 MBLAC2 ACTR1A P4HTM DNM1L GPR65 NFKB1 SLC26A6 STX6 UQCC2 RBM42 TAF5 FANCE PCDHA1 PDCD11 ILRUN HARS2 NPRL2 MON1A TCP11 PTPN21 LPAR1 DNALI1 HPCAL4 SREK1IP1 SLC35D1 ID3 EML1 CAMKV NSF ALAS1 HAUS5 RAPGEF2 PROSER3 PER3 HDAC9 LRRC37A TRAIP SP1 ABHD14B GCAT CRHR1 RASSF1 ARHGAP27 LYSMD3 LAMB2 RDX DALRD3 RRAS2 INPP5B PABPC4 WNT5A FNIP1 KRCC1 FMNL1 EFTUD2 GNA12 ARRDC3 KANSL1 CISH ACSL6 PLS1 IHO1 BRWD1 BORCS7 FKBP5 FILIP1 DCDC1 CWC27 CELSR3 PCMT1 CDC42SE2 EGFR C3orf62 FNIP2 FABP1 MTF1 WNT9B BMAL1 PPID IMPDH2 BMPR2 CAMTA1 EXOSC6 EIF2AK3 RBM5 SFXN2 PCDHA10 NDUFB9 NDUFA2 FAM187A KATNA1 CETN3 AMT TLR9 WNT3 MLLT10 SCUBE3 GMNC FOXO3 GPX1 CCDC43 TAF7 CACNA2D2 MITF SPATA7 SEMA6A ARL17A NUDT3 HYAL1 SGTB SUFU ADGRV1 PPARGC1A PACSIN1 ME1 SNIP1 SINHCAF GRM4 DOCK9 RHOA SLC39A14 MYL4 DNAJC24 ANKS1A COX6B1 ROBO1 COG4 UTP4 SLC26A9 HBEGF TTC8 PCDHGC4 DNAJC11 WDR55 TAF11 AVPR1B ETV2 KLHDC8B AGAP1 ARIH2 NOB1 GRIK5 CAMP BCL11B GALC RPEL1 ADAMTS6 MAPKAPK3 CLEC18A HARS1 CHST12 KMT2B PCDHA3 CD46 IK LATS1 CD14 NDUFAF3 ATP1A3 COL7A1 FGD4 MICAL1 PCDHA7 RAB29 SEMA3F PTPN23 EIF4EBP3 GNAT1 FXR1 AKT3 ATRIP CYP17A1 CENPK NDUFS5 LRP11 MEAF6 POU2F2 BSN SHLD3 PM20D1 BMP8B NFKBID ARHGAP33 NT5C2 MANF TUSC2 HYAL2 ANKHD1 EFCAB13 PCDHA12 EPHA3 DNAAF19 SYNGAP1 MST1 PCDHA4 CYB561D2 VAMP3 MAP3K1 RPL10A USP19 SPPL2C RNF123 ACKR3 GNAI2 PPWD1 SMIM29 CDHR4 AS3MT COL23A1 DAG1 BMP8A BDH2 NUCKS1 HCST PCDHA11 PLXNB1 GATAD2B ARL17B AMZ1 STH HYAL3 AMIGO3 ANKHD1-EIF4EBP3 SPMIP2 IP6K1 CALHM2 BANK1 RRAGC

Column: 41467_2021_23175_MOESM17_ESM.xlsx-Suppl_Data_14_Prot_interact-node2
Caption: than expected by chance (protein–protein interaction enrichment: P < 1e − 16; Supplementary Data **14**)  Supplementary Data 14
Genes (226): PPID TAF11 PCDHA3 BMP8B DNAJC11 GNAT1 NSF SP1 HYAL3 WWP2 SLC39A8 SNIP1 INPP5B RBM6 EIF4EBP3 WNT9B RASSF1 NUCKS1 MAPT SEC61G NFKB1 LPAR1 KMT2B PCMT1 HDAC9 TLR9 HYAL2 UCN2 ZC3H14 MEAF6 EFTUD2 HARS1 USF2 MANF PPARGC1A PCDHA9 IP6K1 ERC2 NUP43 PM20D1 COG4 LRRC37A SGTB USP19 PTPN23 STX6 TNS1 RFX4 NOB1 YARS2 EGFR NFAT5 SDHAF1 FXYD3 IK PTPN21 UQCRC1 TCTA WT1 ZBTB32 PCDHA11 DNALI1 FILIP1 TRIOBP NT5C2 LRRC37A2 FAM187A NUAK1 HYAL1 GNA12 BMPR2 GRM4 TMA7 FNIP1 FNIP2 NDUFS5 COPS8 UQCC2 PCDHA6 SLC25A20 NPRL2 PCDHAC1 THNSL2 IP6K2 CDHR4 MLLT10 CYB561D2 GMPPB GCAT PABPC4 TAF5 PCDHGC5 MST1 PCDHA12 WDR55 RPL29 ZMYND10 GPR65 SEMA6A TWF2 RRAGC ROBO1 MON1A NME6 IMPDH2 CCDC71 SHISA5 SUFU PCDHGB2 TRIM23 MYCL HARS2 NCKIPSD HAUS5 SLC68A1 TRAPPC13 HBEGF SYNGAP1 SPATA7 SLC39A14 EML1 PCDHA7 ANKHD1-EIF4EBP3 BLTP3A NDUFA2 RBM5 EXOSC6 PLEKHM1 LYSMD3 SRA1 RPEL1 TAF7 TMEM115 SPPL2C WBP1L WDR6 RAB29 WDR62 RBM42 COL7A1 CRHR1 ZMAT2 ME1 THAP3 FMNL1 NMT1 NDUFB9 SPDEF SLC41A1 FAM187B WNT3 SESN1 RRAS2 ATP5MK POLR3G TUSC2 TRAIP MYL4 GNAI2 NUDT3 SLC35D1 SLC45A1 USP4 DALRD3 WNT5A POU2F2 UBA7 TTYH3 PDCD11 STK38 TCP11 KLHDC8B HPCAL4 RDX FANCE ILRUN TYROBP NLN TREX1 BICD1 CYP17A1 PPWD1 BORCS7 PCDHA4 ID3 NOL12 NDUFAF3 ETFBKMT STH CDC42SE2 VAMP3 NQO1 RAPGEF6 FKBP5 TMEM147 TTC8 NFKBID PACSIN1 RNF123 SLIT2 ARL17B MITF SCUBE3 CD8A SEMA3F SLC26A6 CWC27 NEURL1 PLXNB1 RPIA SREK1IP1 SLC4A9 PER3 DNAJC24 IFRD2 CAMKV LAMB2 KANSL1 SNRPC BMAL1 RHOA FOXO3 IHO1 MBLAC2 TMED6 RPL10A

Column: 41467_2021_23175_MOESM19_ESM.xlsx-Suppl_Data_16_conjFDR-Nearest_gene
Caption: we identified jointly associated loci across volumes and disorders (Fig. 5 and Supplementary Data **16**)  Supplementary Data 16
Genes (100): DYRK1B PIAS2 ETF1 DYRK1A AMHR2 MYO16 NCOA6 PPP1R16A GSDMC ILDR1 ZFYVE21 TNPO2 DST SLC39A8 SDCCAG8 UBAP2 CTSH TMEM106B BIN1 ZSWIM6 GPM6A CHRNA3 TMEM175 CDK10 STX6 RPEL1 CYRIB NT5C2 MACROD2 ADGRV1 TMEM161B GALC IRS2 NUCKS1 NPEPPS TRIM38 ZNF3 YIF1A CHD7 SERPINA1 RILPL2 SERINC1 PMFBP1 TERF2 TET3 SLC17A2 ASCL1 MAD1L1 PHF2 ZNF652 CATSPERE WNT3 SLC24A4 PTPRM LPIN3 SH3RF1 DCDC1 UTP4 LRRIQ4 MYO5A RAB29 DPP4 GATAD2B FAM120A TMEM41B PRICKLE2 DENND1B TRAIP SPI1 ME1 TPM1 PLEKHB2 MITF PTK2 CPEB1 BCL11B PRUNE1 KANSL1 KLHL29 CDC42SE2 FADS2 SFMBT1 NFIA GNA13 CAV3 TMEM64 SCLT1 MSRA ROBO2 TRANK1 POU2F2 CR1 REEP2 IL34 MACF1 MCTP1 CYP24A1 TOP3B SATB2 SLC16A10

Column: 41467_2021_23175_MOESM14_ESM.xlsx-Suppl_Data_11_GWAS_genes-Symbol
Caption: SNPs to genes. This identified 336 unique genes across the 7 volumes (Supplementary Data **11**)  Supplementary Data 11
Genes (322): TRIM23 RDX CDHR4 SYNGAP1 SPATA7 PRMT3 AMZ1 MBLAC2 TAF7 NFAT5 SPATA32 SEMA3F PAPPA C3orf62 PER3 ARRDC3 PPARGC1A SUFU PCDHA11 STK38 DND1 LAMB2 TCP11 WWP2 CD14 TMCO6 GPX1 PROSER3 GNAT1 PPM1M IP6K1 HCST NDUFA2 KLHDC8B THNSL2 RBM6 NFKB1 SDHAF1 ARHGAP20 EIF4EBP3 EFTUD2 UQCC2 DNAJC24 RASSF1 SESN1 PTPN21 CHST12 EGFR TYROBP COX6B1 PLXNB1 ID3 GMPPB CENPK COPS8 SLC45A1 INA WDR6 RBM5 DNALI1 NPRL2 PPID MR1 MAPKAPK3 PCDHB10 FANCE NT5C2 RBM15B YARS2 ERC2 NMT1 PPWD1 AVPR1B SPPL2C NDUFAF3 SLC35A4 SLC39A8 PDCD11 PCDHA12 GALC KANSL1 BLTP3A GNA12 MEAF6 ZMAT2 ANKHD1-EIF4EBP3 MON1A CISH PCDHGA11 CAMKV NQO1 AS3MT PCDHGB2 KIAA1614 SGTB IMPDH2 FKBP5 PCDHB8 SLC41A1 PM20D1 IHO1 NCKIPSD EPHA3 PCDHGA12 BDH2 HARS2 FXYD3 CACNA2D2 ETFBKMT PRKAR2A ARL3 HEXIM2 DNM1L HEYL STH NICN1 PCDHB5 NUCKS1 USP19 IK ZBTB32 SLC35D1 PCDHA3 PCDHA6 RPL29 THAP3 COG4 MICAL1 MANF BANK1 CD8A QRICH1 INKA1 SHLD3 ACKR3 AMT SEC61G MTF1 CLPS HBEGF LYSMD3 WDR55 SPDEF WBP1L NUAK1 SHISA5 CLEC18A BCL11B NLN FAM187B MYCL TTYH3 UPK1A PCDHA13 USP4 CYB561D2 BMP8B MACF1 CUTA INPP5B ARL17B EXOSC6 ABHD14B PCDHA2 RRAGC ACBD6 ATP5MK ILRUN CTSE PTPN23 TMEM147 ZNF589 VAMP3 ANKS1A FNIP2 RNF123 PLEKHM1 CALHM1 TAF11 PCDHA10 WT1 CETN3 ARHGAP33 HARS1 PCDHA8 SRA1 PCGF6 SLC25A20 UQCRC1 ARHGAP27 CRHR1 UCN2 RPIA HIGD1B SLC4A9 SEMA6A TMEM184A STX6 AMIGO3 TRAPPC13 FOXO3 CCDC71 SLC9B1 NSF BMP8A KRCC1 MYL4 DAG1 ANKHD1 HPCAL4 SLC26A6 SMIM29 CCDC51 MAPT DALRD3 RAPGEF2 TTC8 NDUFS5 FAM187A LRRC37A CCDC43 NOB1 COL7A1 ZC3H14 ADGRV1 TUSC2 SCUBE3 AGAP1 ATRIP HYAL1 DCDC1 BSN WDR62 SDK1 TCTA SREK1IP1 RPEL1 GPR65 TMA7 CAMTA1 TREX1 WNT5A TAF5 RESF1 FAT3 CEP57L1 CYP17A1 CAMP BICD1 KMT2B CELSR3 HYAL3 PCDHGC4 WNT3 MST1 PABPC4 NME6 SLC26A9 NAV2 HAUS5 ZMYND10 C16orf95 RBM42 BORCS7 DNAAF19 IFRD2 PACSIN1 SINHCAF PFDN1 WNT9B ARMC2 AKIRIN1 SLC68A1 UBA7 ARIH2 SPMIP2 PFKFB4 NFKBID CIMIP7 POLR3G TMEM115 GRM4 FGD4 TRAIP CALHM2 EFCAB13 NEURL1 SNRPC FABP1 FMNL1 SBSN TWF2 IP6K2 USF2 PCDHA4 PCDHA7 RPL10A SNIP1 P4HTM ETV2 GNAI2 EIF2AK3 ACTR1A PCDHGC5 TLR9 APBB3 ALAS1 HYAL2 HSPB6 DNAJC11 LRRC37A2 NUDT3 CWC27 PCDHA1 ARL17A PCDHA9 RAB29 RHOA LSMEM2 GMNC ADAMTS6 SFXN2

Column: 41467_2021_23175_MOESM8_ESM.xlsx-Suppl_Data_5_Lateral_SNPs-Nearest_gene
Caption: Supplementary Data 5
Genes (51): UQCRC1 CDHR4 GNAT1 SEMA3F RASSF1 DAG1 ADGRV1 RNF123 IP6K2 RBM5 WDR6 IP6K1 NPRL2 FAT3 ERC2 IMPDH2 CACNA2D2 SLC25A20 PFKFB4 DNAJC24 USP4 IHO1 NICN1 COL7A1 BSN CIMIP7 WNT5A NAV2 EPHA3 DCDC1 RBM6 BANK1 DALRD3 C3orf62 GMNC SLC38A3 KLHDC8B USP19 ARIH2 CAMKV PRKAR2A RHOA LSMEM2 QRICH1 CELSR3 GNAI2 TUSC2 SLC39A8 MBLAC2 TRAIP P4HTM
